Paper: PMC3045864
Source: Rummagene, which extracts columns of genes from supplementary tables. Genes are given as human symbols even where the study used another organism, and not in the table's order.

Column: v1.xml-Table_1-Gene
Genes (7): FASTKD2, CREB1, ERBB4, PARD3B, SPAG16, MAP2, IKZF2
